Paper: PMC10901513
Source: Rummagene, which extracts columns of genes from supplementary tables. Genes are given as human symbols even where the study used another organism, and not in the table's order.

Column: elife-86168-fig5-data2.xlsx-1-Unnamed_1
Genes (5): DCAF5 EZH2 KDM1A L3MBTL3 SETD7

Column: elife-86168-fig7-data2.xlsx-Figure_7J-Unnamed_0
Genes (11): EED EZH2 FOS GATA1 GATA2 GATA3 GATA4 GFI1 GFI1B SUZ12 ZFPM1

Column: elife-86168-fig8-data2.xlsx-Figure_8D-Unnamed_1
Genes (9): EED EZH2 FOS GATA2 GATA3 GATA4 GFI1 GFI1B SUZ12
